Paper: PMC7240861
Gene lists read by software from the paper's tables and supplementary files (Rummagene). Names were converted to human gene symbols, whatever the organism studied; row order is not kept.

Column: CTM2-10-238-s007.docx-0-Gene_name
Caption: Supporting Information S2  Click here for additional data file
Genes (64): KCNH2, CAV3, SCN4B, SCN10A, ADRB2, NPPA, KCNE1, SCN1B, SOX5, HCN4, HEY2, ZFHX3, GATA4, PIAS3, SCN5A, SYNE2, KCNJ12, SCN8A, JPH2, ERG, RYR3, SNTA1, KCNA4, ANK2, GNB3, CACNA1C, TBX5, SCN1A, MYH6, SCN3A, AKAP9, CASQ2, KCND3, ITPR1, ARHGAP24, CACNB2, PITX2, SYNPO2L, KCNJ5, TBX3, RYR2, PKP2, AGXT, CAV2, SLC8A1, CAV1, TRPM4, HCN2, CACNA1I, AOPEP, KCNA5, SCN4A, SCN2B, KCNN3, KCNAB1, LMNA, PRKAG2, GJD3, CACNA1D, CACNA1G, NUP155, HCN3, SCN9A, GATA6

Column: CTM2-10-238-s006.docx-0-Gene_name
Caption: Supporting Information S1  Click here for additional data file
Genes (48): SCN1B, MYH6, KCND3, KCNA5, RYR3, CACNA1I, ANK2, AKAP9, ADRB2, PKP2, PRKAG2, KCNN3, NUP155, SNTA1, SYNE2, TRPM4, SCN4B, SCN10A, GJD3, ITPR1, AOPEP, SYNPO2L, SOX5, ZFHX3, HCN2, KCNA4, CAV1, KCNH2, SCN4A, CACNA1G, RYR2, LMNA, SLC8A1, TBX3, SCN3A, SCN5A, CAV3, CACNB2, CACNA1D, HCN3, SCN1A, CASQ2, ERG, HCN4, KCNJ12, SCN9A, GNB3, PITX2

Column: CTM2-10-238-s015.doc-0-Gene_name
Caption: Supporting Information S14  Click here for additional data file
Genes (5): CFTR, PRKAG2, RYR2, NOS1, SCN1A

Column: CTM2-10-238-s008.doc-0-Gene_Symbol
Caption: Supporting Information S3  Click here for additional data file
Genes (57): RB1CC1, AK2, NCOR1, KIF23, PPRC1, NAP1L2, KIAA0586, UNC93A, HLA-DQA1, SEMA5B, IARS1, EVPL, PARN, STS, WDR89, PCYT1B, RPA1, RAB27B, ZNF814, RPF1, NUDT10, ATP10A, HFE, NRG4, PHACTR4, PRAMEF11, PDE4C, COL18A1, ADAMTS14, PHLPP1, UTRN, ETFB, HCN2, HLA-DPB1, BFAR, RASEF, HOXC8, HLA-DRB5, DDX11, IZUMO1R, SMC4, VPS9D1, HADH, TRB, ONECUT3, IQSEC1, CA14, PPFIBP1, CHRNA4, MUC6, NKX2-3, SLC2A9, TARM1, NOTCH1, EVL, POU6F2, PYGL

Column: CTM2-10-238-s013.docx-0-Gene_Name
Caption: Supporting Information S8  Click here for additional data file
Genes (37): SFTPA2, PRKAG2, ATP2C2, MMP2, SLC12A4, DOK4, SLC9B1, PPFIA1, ASPH, COL4A3, EPHB4, ABCC8, COL5A1, LRFN4, COG4, LAMC1, CD163, CSF2RB, AP1G2, SLC26A4, GNB3, RYR2, TCF7L1, EVL, PSMB11, GAD2, BEGAIN, HIP1R, PIK3CB, SYT10, CFTR, ROBO1, KCNV2, SCN1A, HIPK2, NOS1, TSPOAP1

Column: CTM2-10-238.nxml--Genes
Caption: genes that were associated with arrhythmias in UK Biobank summary statistics database. Among these 3**7**  The external data validation of candidate genes by the UK Biobank resourceASPHCD163CFTRCOG4CSF2RBEPHB4GAD2HIP1RKCNV2MMP2NOS1PIK3CBPPFIA1PRKAG2ROBO1SCN1ASLC9B1SYT10
Genes (18): CSF2RB, KCNV2, CD163, PPFIA1, SCN1A, COG4, EPHB4, ROBO1, SLC9B1, ASPH, NOS1, HIP1R, MMP2, GAD2, PRKAG2, PIK3CB, CFTR, SYT10

Column: CTM2-10-238.nxml--Gene
Genes (37): HIP1R, SLC12A4, SYT10, SLC26A4, COL5A1, HIPK2, KCNV2, TCF3, GAD2, AP1G2, MMP2, PIK3CB, SFTPA2, PPFIA1, BEGAIN, COL4A3, ROBO1, ASPH, PSMB11, HEPH, LRFN4, SCN1A, NOS1, EVL, RYR2, COG4, LAMC1, EPHB4, SLC9B1, CFTR, TSPOAP1, DOK4, CD163, PRKAG2, ATP2C2, ABCC8, CSF2RB

Column: CTM2-10-238-s012.doc-0-Gene_name
Caption: Supporting Information S7  Click here for additional data file
Genes (36): TCF7L1, PSMB11, GAD2, PRKAG2, PIK3CB, ASPH, ABCC8, CD163, BEGAIN, NOS1, AP1G2, SYT10, MMP2, SLC12A4, DOK4, COL5A1, HIP1R, HEPH, SFTPA2, SLC9B1, KCNV2, CSF2RB, SLC26A4, PPFIA1, ATP2C2, COL4A3, HIPK2, EPHB4, CFTR, LRFN4, COG4, SCN1A, ROBO1, LAMC1, EVL, TSPOAP1
